Paper: PMC10747314
Source: Rummagene, which extracts columns of genes from supplementary tables. Genes are given as human symbols even where the study used another organism, and not in the table's order.

Column: pharmaceuticals-16-01723.nxml--A
Caption: factors such as NFYB, NFYA, MAX, and TAF1, alongside kinases CDK4, CDK1, and MAPK1 (**Table 2**)  Analysis of transcription factors and kinases that regulate downregulated genes upon fig latex treatment. (A) The top transcription factors. (B) The top three predicted regulatory kinases. The predictions are ranked based on their combined statistical score (p-value)Transcription FactorsNFYBNFYAMAX(B)Regulatory KinasesCDK4CDK1
Genes (5): CDK1, CDK4, MAX, NFYA, NFYB
